Gene lists read by software from the paper's tables and supplementary files (Rummagene). Names were converted to human gene symbols, whatever the organism studied; row order is not kept.

Genes (1833): A2M, A3GALT2, AARS1, ABCB9, ABCE1, ABHD1, ABHD15, ABHD16A, ABHD3, ABHD6, ABI2, ABLIM1, ABRAXAS2, ABT1, ACAD10, ACAD11, ACADVL, ACBD4, ACBD6, ACCS, ACHE, ACKR3, ACKR4, ACSL6, ACTG1, ACTL10, ACTL6B, ACTN4, ACTR10, ACTR1A, ACTR1B, ACVR2A, ACYP1, ADAM12, ADAM15, ADAMTS18, ADAMTS19, ADAMTS3, ADAMTS6, ADAMTS7, ADAMTS8, ADAMTS9, ADAMTSL3, ADAMTSL4, ADD3, ADGRA2, ADGRV1, ADK, ADRA2B, AFAP1, AFF1, AFF3, AFG2A, AGAP1, AGAP3, AGBL2, AGBL4, AGBL5, AGER, AGPAT1, AIF1, AIP, AKAP10, AKAP13, AKR1A1, AKT3, ALAS1, ALDH1A2, ALDH2, ALDOA, ALG3, ALKBH5, ALPK1, ALX1, ALX3, ALX4, AMBRA1, AMHR2, AMIGO3, AMPD3, AMT, AMZ1, ANAPC10, ANGEL2, ANGPT1, ANGPT2, ANGPTL1, ANGPTL2, ANK3, ANKRD11, ANKRD13B, ANKRD54, ANKS1A, ANO2, ANP32E, ANXA9, AP4M1, AP4S1, AP5B1, APBB2, APC, APCDD1, APEH, APH1A, APOBR, APOE, APOH, APOM, ARB2A, ARF1, ARFGAP2, ARFGEF2, ARHGAP1, ARHGAP12, ARHGAP15, ARHGAP20, ARHGAP23, ARHGAP27, ARHGAP31, ARHGEF11, ARHGEF12, ARHGEF2, ARHGEF26, ARID1B, ARID2, ARID4A, ARIH2, ARL13B, ARL15, ARL17B, ARL3, ARL4C, ARL6IP4, ARMC10, ARMH4, AS3MT, ASB16, ASB8, ASCC2, ASH1L, ASPHD1, ASTL, ASTN2, ASXL1, ATAD2B, ATAT1, ATF1, ATF6B, ATF7, ATG10, ATG13, ATOX1, ATP13A2, ATP1B3, ATP2A1, ATP5MC1, ATP5MF-PTCD1, ATP5MK, ATP6V0A1, ATP6V1G2, ATP8A2, ATPAF2, ATRIP, ATXN2, ATXN2L, ATXN7, ATXN7L2, ATXN7L3, AUTS2, AZGP1, B4GALT4, BAG5, BAG6, BAMBI, BANF1, BAZ2B, BBS9, BCAP29, BCL11A, BCL11B, BDNF, BEND3, BHLHE22, BICC1, BLK, BLMH, BLTP3A, BMP4, BMP6, BMP8A, BMPR2, BNC2, BNIP3L, BOC, BOLL, BORCS7, BPTF, BRAP, BRD1, BRD2, BRSK2, BSN, BTN2A1, BTN2A2, BTN3A2, BTN3A3, C14orf39, C16orf95, C17orf58, C1GALT1, C1QTNF4, C1orf146, C1orf54, C2, C20orf173, C22orf23, C3orf62, C4orf36, C6orf136, C6orf15, C6orf47, C8orf74, CA14, CA9, CABCOCO1, CABP4, CACFD1, CADM2, CADPS, CALCRL, CALD1, CALML6, CALR, CAMK2N2, CAMKV, CAPN12, CAPN2, CAPZA1, CARF, CARMIL1, CBFA2T2, CBLN3, CBX5, CBX8, CCAR1, CCDC117, CCDC12, CCDC163, CCDC17, CCDC171, CCDC175, CCDC18, CCDC33, CCDC43, CCDC47, CCDC51, CCDC71, CCDC77, CCDC88A, CCDC91, CCHCR1, CCN1, CD19, CD248, CD2BP2, CD302, CD68, CDC23, CDC25A, CDC42, CDC42BPA, CDC42EP3, CDC42SE2, CDH11, CDH2, CDHR4, CDIPT, CDK2AP1, CDK5, CDK5RAP1, CDKAL1, CDKN2C, CDSN, CELF1, CELSR1, CELSR3, CENPW, CEP112, CEP120, CEP170, CEP250, CEP57, CFAP36, CFAP44, CFB, CFDP1, CFL1, CGREF1, CHAF1A, CHCHD7, CHD3, CHD6, CHD7, CHIC2, CHMP1A, CHMP7, CHN2, CHPF2, CHRM4, CHSY1, CHSY3, CHTF8, CIART, CILP2, CIMIP6, CIMIP7, CISD3, CKAP5, CKB, CLCN2, CLDN23, CLDN7, CLEC18A, CLIC1, CLK2, CLN3, CLNK, CLYBL, CMPK1, CNNM2, CNPY4, COA8, COCH, COG4, COG5, COG8, COL11A1, COL15A1, COL18A1, COL27A1, COL2A1, COL5A2, COPZ2, COQ10B, CORO1A, CORO1C, CORO6, CPA3, CPD, CPEB4, CPED1, CPLANE2, CPNE1, CPNE3, CPS1, CPSF6, CPT2, CRB1, CRB2, CREB3, CREB3L4, CRHR1, CRIM1, CRIPT, CRPPA, CRTC2, CSE1L, CSF2, CSK, CSNK2B, CSTPP1, CTBP2, CTDNEP1, CTNND1, CTSB, CTSW, CUEDC2, CUX1, CUX2, CWH43, CYB5D1, CYP17A1, CYP20A1, CYP21A2, CZIB, DAAM1, DAAM2, DAB1, DACT1, DAG1, DALRD3, DAND5, DAP3, DAPK1, DAXX, DBF4B, DBNDD1, DCBLD2, DCC, DCDC1, DCLK1, DCUN1D4, DDAH1, DDAH2, DDN, DDR1, DDX19A, DDX39B, DDX42, DDX6, DEF8, DEFB134, DEFB136, DENND1A, DENND1B, DENND2B, DENND4B, DEPDC1B, DGKI, DGKZ, DHFR2, DHX8, DIAPH3, DIP2B, DIPK1A, DLC1, DLG4, DLL1, DLST, DMGDH, DMRT1, DMRT3, DMRTA1, DNAH7, DNAJB13, DNAJC1, DNAJC13, DNAJC24, DNMT3B, DOC2A, DOCK7, DOCK9, DPEP1, DPH1, DPP4, DPYSL2, DPYSL3, DPYSL4, DPYSL5, DR1, DRC3, DRC4, DRG1, DRG2, DST, DSTYK, DUOX1, DUSP6, DUSP8, DXO, DYNLRB1, E2F1, EBF1, ECE1, ECE2, ECM1, EDEM2, EEF1AKMT2, EFCAB5, EFCAB6, EFCAB8, EFEMP2, EFNA1, EFNA3, EFNA4, EFNA5, EFS, EGFL8, EGFR, EHBP1L1, EHMT2, EIF2B2, EIF2B5, EIF2S2, EIF3C, EIF3E, EIF3L, EIF4A1, EIF4ENIF1, EIF4G3, EIF6, ELAVL4, ELL, ELOVL7, ELP4, ELP6, EMC2, EMILIN1, EMILIN3, EML1, EML5, EML6, EMX2, ENO4, ENPP2, ENSA, ENTR1, ENTREP3, EPB41L2, EPCIP, EPHA3, EPHA4, EPHA7, EPHB1, EPM2AIP1, EPO, ERAL1, ERBB3, ERC1, ERC2, ERCC6L2, ERCC8, ERGIC3, ERI1, ERP29, ERVMER34-1, ESCO1, ETV4, EVI5, EXOC2, EXOC4, EXOC6B, EXT1, EXT2, EXTL3, EYA2, EYA4, F2, FADS1, FADS2, FAF1, FAM107B, FAM110D, FAM117B, FAM120A, FAM120AOS, FAM120B, FAM131A, FAM13A, FAM167A, FAM170B, FAM171A2, FAM171B, FAM178B, FAM185A, FAM222B, FAM53B, FAM76B, FANCA, FANCL, FANK1, FARSA, FASTK, FAT3, FBN1, FBN2, FBXL13, FBXL17, FBXL7, FBXO16, FBXO31, FBXO34, FBXO42, FBXO46, FBXW12, FCF1, FCHO2, FCSK, FDFT1, FDPS, FEN1, FES, FEZ2, FGD6, FGF17, FGF18, FGFR1, FGFR3, FGFRL1, FHIP2B, FIBP, FILIP1, FIMP1, FIP1L1, FKBPL, FKRP, FLII, FLOT1, FMNL2, FNBP1L, FNBP4, FNIP1, FNIP2, FOSL1, FOXA3, FOXD2, FOXE3, FOXG1, FOXL1, FOXN2, FOXO3, FOXP1, FOXP2, FRAT1, FRMD4A, FRMD4B, FRYL, FRZB, FSHR, FSIP1, FTSJ3, FURIN, FXR2, FZD3, FZD7, G3BP1, G6PC3, GAB2, GABBR1, GAL3ST4, GALNT12, GALR3, GARNL3, GATA4, GATAD2A, GATAD2B, GBA1, GBA2, GCAT, GCDH, GDF5, GDPD3, GFI1, GGACT, GID4, GIGYF1, GIN1, GINM1, GIP, GIT1, GJC1, GLI3, GLRA1, GLT8D1, GLYCTK, GMIP, GMNC, GMPPB, GNA12, GNAI2, GNAT1, GNB2, GNL1, GNL3, GON4L, GOSR1, GOSR2, GPANK1, GPATCH11, GPBP1L1, GPC2, GPN3, GPR135, GPR22, GPSM3, GPX1, GRAMD2A, GRIP1, GSDMA, GSK3A, GSS, GSX2, GTF2H4, GTSE1, GUK1, H1-0, H1-1, H1-5, H2AC14, H2AC16, H2BC13, H2BC15, H3C11, H3C12, H3C3, H4C1, H4C13, H4C8, HACE1, HAPLN4, HARBI1, HAS3, HAUS8, HBP1, HCN3, HCN4, HDAC5, HDAC9, HDGFL2, HDLBP, HEATR5B, HECTD1, HECTD4, HEXIM1, HEXIM2, HEY2, HHIP, HIC1, HIF1AN, HLA-A, HLA-B, HLA-C, HLA-DMA, HLA-DQA1, HLA-DQA2, HLA-DQB1, HLA-DQB2, HLA-DRA, HLA-DRB1, HLA-DRB5, HLA-F, HLA-G, HMGA2, HNRNPA1, HNRNPH1, HORMAD2, HP1BP3, HPGDS, HROB, HS6ST3, HSD17B1, HSF2, HSPA1A, HSPA1L, HSPB6, HSPD1, HSPE1, HSPE1-MOB4, HSPG2, HTR1D, HYAL1, HYAL3, HYI, IBA57, ICA1L, IDUA, IER2, IER5, IFRD2, IFT22, IGF1, IGF1R, IGF2, IGF2BP1, IGFBP3, IGFLR1, IGSF9, IHO1, IL27, IL3, IL34, ILDR2, ILRUN, IMMP1L, IMPDH2, INO80E, INPP5E, INS, INS-IGF2, IP6K1, IP6K2, IRAG1, IRF2BP2, ISCA1, ISL2, ISYNA1, ITCH, ITGAV, ITGB3, ITGB5, ITIH1, ITIH2, ITIH4, ITIH5, ITPR3, JAG1, JAG2, JAKMIP3, JAM3, JKAMP, JMJD1C, JMY, JTB, KALRN, KANSL1, KAT5, KATNA1, KBTBD4, KCNK2, KCNK7, KCTD13, KDM1A, KDM4A, KDM4B, KDM6B, KHDC4, KHK, KIAA0586, KIAA0825, KIAA1614, KIAA1755, KIF18B, KIF1B, KIF3B, KIF5B, KIF6, KIF9, KLC1, KLF2, KLF3, KLF7, KLHDC8B, KLHL18, KLHL24, KLHL27, KLHL8, KMT2B, KMT2D, KMT5A, KPNA2, KPNB1, KREMEN1, KRTCAP2, L3HYPDH, LACTB, LACTB2, LACTBL1, LAMA5, LAMB2, LAMC1, LAMC3, LAMTOR2, LAMTOR4, LARGE2, LARP4B, LARP7, LATS1, LDLRAD4, LEKR1, LEMD2, LEMD3, LEO1, LGALS7B, LGALS9B, LGR4, LIMK2, LIN28A, LIN28B, LIN37, LLGL1, LMBR1L, LMO4, LMX1A, LMX1B, LPAR1, LPIN3, LRCH1, LRP11, LRP4, LRP8, LRRC17, LRRC37A, LRRC46, LRRC69, LRRC71, LRRFIP2, LRRIQ1, LSAMP, LSM2, LSM4, LSMEM2, LST1, LTA, LTAP1, LTBP3, LUZP1, LY6G5B, LY6G5C, LY6G6C, LY6G6F, LY75, LY75-CD302, LYL1, LYPD6B, LYZ, MACF1, MACIR, MACROD2, MADD, MAFF, MAGOH, MAL2, MAP1B, MAP1LC3A, MAP2, MAP3K1, MAP3K11, MAPK3, MAPK7, MAPKAPK5, MAPRE1, MAPRE2, MAPRE3, MAPT, MARK3, MAST2, MAU2, MC1R, MCCD1, MCM7, MCPH1, MCTP1, ME1, MECOM, MED23, MEF2C, MEGF6, MEGF9, MEIOC, MEIS2, METTL16, MFAP2, MFHAS1, MFSD2B, MICA, MICAL3, MICALL1, MICB, MICOS10, MICOS10-NBL1, MIER3, MINAR2, MINDY1, MITF, MLF2, MLH1, MLH3, MLLT10, MLLT6, MLX, MMACHC, MOB2, MOB4, MON1A, MON1B, MOV10, MPDU1, MPHOSPH9, MPI, MPIG6B, MPL, MPND, MPPED1, MPPED2, MR1, MRPL11, MRPL32, MRPL33, MRPS21, MSH3, MSH5, MSH6, MSL2, MSRA, MSRB3, MST1, MST1R, MSTO1, MSX2, MTCH2, MTCL1, MTF2, MTMR11, MTMR2, MTMR3, MTMR9, MTRFR, MTX1, MUC1, MUC21, MUC22, MUCL3, MUS81, MUSTN1, MVB12B, MYBPC3, MYH10, MYH7B, MYL11, MYLK, MYO15A, MYO16, MYO9A, MYO9B, MYRF, MYT1, NAA25, NAA38, NACC1, NADK, NAGLU, NASP, NAV1, NAV2, NAV3, NBEAL1, NBEAL2, NBL1, NCAM1, NCAPD3, NCKAP5, NCKIPSD, NCOA6, NCOA7, NCR3, NDEL1, NDST3, NDUFA13, NDUFAF2, NDUFB8, NDUFS3, NECAB3, NEIL2, NEK4, NEK9, NELFE, NEO1, NEU1, NEURL4, NF1, NFATC2IP, NFIA, NFIX, NFKBIL1, NFS1, NHSL1, NICN1, NIP7, NKAPL, NMT1, NOL12, NOL4L, NOP58, NOSIP, NOTCH4, NOTUM, NPEPPS, NPHP3, NPIPB6, NPIPB8, NPLOC4, NPM1, NPRL2, NR2F1, NR2F2, NRBF2, NRM, NRP1, NSF, NSRP1, NSUN3, NT5C2, NT5DC2, NTF3, NTHL1, NTN1, NTN4, NUAK1, NUCKS1, NUDT14, NUDT18, NUFIP2, NUP160, NUP210, NUP210L, NUP37, NUP43, NYAP2, OBSCN, OCIAD1, OGFOD2, OLA1, OMG, OR12D3, OR13J1, OR2B2, OR2J1, OR5B12, OR5B2, OR5V1, ORC4, ORC5, OSBPL2, OTUD4, OTUD7B, OTX2, OVCA2, OVOL1, P4HA2, P4HTM, PABPC4, PACSIN3, PADI2, PAK5, PAM, PAPPA, PARD3, PARD3B, PARP6, PARPBP, PATZ1, PAWR, PAX6, PAX7, PBRM1, PBX2, PBX4, PCBP2, PCCA, PCCB, PCDH7, PCGF6, PCMT1, PCNX3, PDE3A, PDE7B, PDE8A, PDF, PDGFC, PDLIM4, PDLIM5, PDPR, PDS5B, PDSS2, PDXP, PDZRN4, PEX16, PFKM, PGBD1, PGD, PGPEP1, PHC2, PHF1, PHF23, PHLDB1, PI4KA, PICALM, PICK1, PID1, PIGQ, PIGU, PIK3CD, PIK3IP1, PIK3R3, PINX1, PIPOX, PITPNM1, PITPNM2, PKD1, PKDCC, PKHD1, PKLR, PKM, PKP4, PLA2G1B, PLA2G6, PLAG1, PLAU, PLCD3, PLCG1, PLCL1, PLD1, PLEC, PLEKHA7, PLEKHB1, PLEKHG1, PLEKHH3, PLEKHM1, PLEKHM3, PLXNA2, PLXNB1, PLXNC1, PLXND1, PM20D1, PMPCA, PNMA2, PNRC2, POLD3, POLR2A, POLR2F, POLR3B, POM121L2, POU3F3, POU5F1, POU5F2, PPCDC, PPFIBP1, PPIC, PPIP5K2, PPM1A, PPP1R13B, PPP1R18, PPP1R21, PPP1R3B, PPP1R9B, PPP2R3A, PPP4C, PPP4R3A, PPP4R3B, PPT2, PRAG1, PRC1, PRDM16, PRDM5, PRDM6, PRDM7, PRDX1, PRICKLE2, PRKAG1, PRKAR2A, PRKCZ, PRKD2, PROCA1, PROCR, PROS1, PROSER3, PROX2, PRPF3, PRR12, PRR15L, PRR23A, PRR30, PRRC2A, PRRG2, PRRT1, PRSS12, PRSS16, PRTG, PRUNE1, PSENEN, PSMA3, PSMC3, PSMC5, PSMD14, PSMD6, PSORS1C1, PSORS1C2, PSTPIP1, PTCH1, PTPMT1, PTPN1, PTPN11, PTPN23, PTPRCAP, PTPRF, PTPRJ, PUF60, PVRIG, PXK, PXMP4, QPCTL, QRICH1, RAB11FIP4, RAB13, RAB26, RAB29, RAB2A, RAB5B, RAB8B, RABEP2, RABGAP1, RAD23A, RAD23B, RAD51B, RAET1E, RAI1, RALGPS1, RALY, RAP1A, RAPGEF2, RAPGEF6, RAPH1, RAPSN, RASGEF1B, RASL11B, RASSF1, RBBP5, RBKS, RBM12, RBM39, RBM5, RBM6, RC3H2, RCN2, REEP3, RELA, RERE, RETREG3, RFTN2, RFX4, RHOA, RHOC, RIC8B, RILPL2, RIPOR2, RIT1, RMDN1, RNASEH2C, RNF114, RNF123, RNF175, RNF185, RNF39, RNF5, RNLS, ROBO1, ROBO2, ROCK2, ROMO1, ROR1, RORA, RP1L1, RPAP2, RPL37A, RPL5, RPL6, RPP21, RPP25, RPRD2, RPS26, RPS27L, RPS6KB1, RPS6KB2, RPS6KL1, RRAS2, RREB1, RSPH6A, RSPO2, RUFY1, RUNX1T1, RUNX2, SACK1C, SALL1, SART1, SCAF11, SCAMP2, SCAMP3, SCAND3, SCAP, SCAPER, SCFD2, SCRN2, SCYL1, SDCCAG8, SDHB, SEC16A, SEC31B, SELENOO, SEM1, SEMA3A, SEMA3C, SEMA3D, SEMA3F, SEMA4D, SEMA6A, SENP1, SENP3, SENP8, SERINC1, SERPIND1, SETBP1, SETD2, SETD5, SETD9, SF3B1, SF3B3, SF3B4, SFMBT1, SFRP2, SFTA2, SFXN2, SGF29, SGSM2, SH2B1, SH2B3, SH3GL1, SH3GL3, SH3PXD2A, SH3RF3, SHBG, SHMT1, SHROOM3, SHTN1, SIDT1, SIPA1, SIRAL2, SIX1, SIX3, SIX6, SKAP1, SKIC2, SKIDA1, SLA, SLBP, SLC10A4, SLC12A8, SLC12A9, SLC14A2, SLC16A8, SLC17A1, SLC17A3, SLC17A4, SLC19A1, SLC1A5, SLC22A4, SLC22A5, SLC25A20, SLC27A6, SLC30A10, SLC30A4, SLC35F6, SLC35G5, SLC35G6, SLC38A6, SLC39A1, SLC39A10, SLC39A13, SLC39A8, SLC41A1, SLC44A4, SLC45A1, SLC45A4, SLC4A1, SLC4A10, SLC4A2, SLC50A1, SLC68A1, SLC6A20, SLC6A4, SLC7A1, SLCO6A1, SLF1, SLIT2, SLMAP, SLX4IP, SMARCAD1, SMARCAL1, SMARCD2, SMG6, SMG7, SMIM15, SMIM19, SMNDC1, SNAP29, SNAP91, SNCAIP, SND1, SNF8, SNRPC, SNRPD1, SNTA1, SNTB2, SNX13, SNX16, SNX2, SNX24, SNX32, SOAT2, SORL1, SORT1, SOX10, SOX11, SOX15, SOX5, SOX6, SOX7, SP1, SP2, SP6, SPAG17, SPAG4, SPATA2, SPATA2L, SPCS1, SPECC1, SPG7, SPI1, SPICE1, SPIRE2, SPNS1, SPPL2C, SPRED2, SPRY2, SPTBN1, SREBF1, SRR, SRRT, SRSF10, SSBP4, SSH2, SSR2, ST3GAL2, ST3GAL3, ST3GAL6, ST7L, STAB1, STAG1, STAG3, STH, STIL, STIMATE, STIMATE-MUSTN1, STK17B, STN1, STON1, STON1-GTF2A1L, STOX1, STRADA, STRBP, STRIP1, STRN, STRN3, STX6, STX8, SUFU, SUGP1, SULT1A1, SULT1A2, SUMO1, SUOX, SUPT3H, SUPT6H, SV2A, SVEP1, SYBU, SYCE1L, SYCE2, SYPL2, SYT1, SYT11, SZRD1, SZT2, TACC3, TAF5, TAF6, TAL1, TANC2, TANGO6, TAOK1, TAOK2, TARS2, TBC1D10B, TBC1D22A, TBC1D5, TBKBP1, TBR1, TBX15, TBX6, TCF19, TCF23, TCF25, TCF4, TCF7L2, TCTA, TERF2, TES, TESK2, TEX46, TFAP2B, TFAP4, TFDP2, TFEC, TFPI, TFR2, TG, THADA, THAP10, THBS1, THBS3, THOC7, THSD4, TJP1, TLCD3B, TLCD5, TLL1, TLN1, TLR9, TM6SF2, TM9SF4, TMA7, TMCC2, TMED10, TMED5, TMED6, TMEM101, TMEM106B, TMEM116, TMEM129, TMEM131, TMEM161B, TMEM165, TMEM170A, TMEM214, TMEM219, TMEM258, TMEM263, TMEM266, TMEM273, TMEM52, TMEM69, TMEM8B, TMIGD1, TMOD2, TMOD3, TMUB2, TMX2, TNFRSF14, TNFSF12, TNFSF12-TNFSF13, TNFSF13, TNIK, TNKS, TNPO1, TNRC6A, TNRC6B, TNS1, TNXB, TOM1L2, TOP1, TOX3, TP53BP2, TP53I13, TP53INP2, TPM1, TPM2, TPM3, TRABD, TRAF4, TRAFD1, TRAIP, TRAPPC12, TRAPPC14, TREH, TREX1, TRIM10, TRIM26, TRIM27, TRIM31, TRIM32, TRIM36, TRIM38, TRIM39, TRIM39-RPP21, TRIM40, TRIM46, TRIM71, TRIM8, TRIOBP, TRIP6, TRMT1, TRMT61A, TRMU, TRPC4AP, TRPM3, TRPS1, TSBP1, TSC2, TSPAN18, TSPAN19, TSPAN3, TSR1, TSSK6, TTC27, TTC28, TTC38, TUBA1A, TUBA1B, TUBB, TUBB3, TUBG2, TUFM, TUSC2, TUT7, UBA7, UBAP2L, UBD, UBE2L3, UBE2Z, UBQLN4, UBTF, UBXN2A, UBXN6, UFSP1, UMPS, UNC5C, UQCC1, UQCC5, UQCR10, USP1, USP19, USP3, USP35, USP38, USP4, USP46, UTP4, VANGL2, VARS1, VARS2, VAX1, VCAN, VEGFA, VEZT, VMP1, VPS26B, VPS4A, VPS9D1, VRK2, VSTM4, VWA5B2, VWA7, WARS2, WASHC3, WBP1L, WDCP, WDR1, WDR12, WDR6, WDR75, WFIKKN1, WHR1, WIF1, WIPI1, WLS, WNK2, WNT2B, WNT3, WNT3A, WNT4, WNT5A, WNT7B, WNT8B, WNT9A, WWOX, WWP1, WWP2, XBP1, XKR6, XKR9, XPNPEP1, XPR1, XRCC3, YDJC, YJEFN3, YLPM1, YPEL3, YY1AP1, ZAP70, ZAR1, ZBTB16, ZBTB20, ZBTB26, ZBTB32, ZBTB4, ZBTB6, ZBTB9, ZC2HC1C, ZC3H6, ZEB2, ZFHX3, ZFP36L2, ZFP57, ZFP91, ZFYVE21, ZGRF1, ZHX3, ZIC1, ZIC2, ZIC4, ZIC5, ZKSCAN1, ZKSCAN3, ZKSCAN4, ZKSCAN5, ZKSCAN8, ZMAT5, ZNF165, ZNF219, ZNF276, ZNF3, ZNF311, ZNF322, ZNF341, ZNF354C, ZNF408, ZNF423, ZNF438, ZNF474, ZNF48, ZNF516, ZNF536, ZNF589, ZNF608, ZNF652, ZNF771, ZNF891, ZNRF3, ZSCAN12, ZSCAN16, ZSCAN23, ZSCAN31, ZSCAN9, ZSWIM6
Column: GBB-23-e12899-s002.xlsx-S12_corticalGene-Unnamed_3

Paper: PMC11097622 (part 2 of 2)
